Gene lists read by software from the paper's tables and supplementary files (Rummagene). Names were converted to human gene symbols, whatever the organism studied; row order is not kept.

Genes (585): ABCC3, ABHD1, ABHD17A, ABI3BP, ACADS, ACAP3, ACKR5, ADCK5, ADCY1, ADISSP, ADRM1, AEBP1, AGAP5, AGBL5, AHNAK2, AKAP13, AKNA, ALAS2, ALKBH7, ANGPTL6, ANKRD13B, ANKRD52, ANKRD9, AP1S1, AP2A2, ARAF, ARHGAP33, ARHGAP4, ARHGDIA, ARL6IP4, ARL8A, ART5, ATG101, ATP10D, AVPI1, B3GAT1, B3GNT8, B4GALT2, BACC1, BAD, BCAR1, BGLAP, BMAL1, BMP6, BPHL, BRSK1, BTG3, BTNL2, C11orf96, C1QL4, CABYR, CACFD1, CACNA1G, CACYBP, CAMK1G, CASP6, CASP8, CC2D1B, CCDC13, CCDC167, CCDC28B, CCDC85B, CCNH, CCNYL1, CDC42EP1, CDCA7L, CDH15, CDH23, CDHR1, CDHR2, CDT1, CELF5, CEP295, CEP95, CERKL, CFAP44, CHRM3, CHST7, CIMIP2A, CIZ1, CKMT1A, CLBA1, CLCNKB, CLDN7, CLDN9, CLSTN1, CMTM3, CNTNAP1, COG5, COL9A3, COPG2, COX20, COX7A1, COXFA4L2, CPM, CRB2, CRB3, CRTC1, CSF1R, CSTPP1, CT83, CTHRC1, CTSW, CYP1B1, CYP21A2, CYTH3, DAGLA, DBN1, DDX23, DDX42, DEGS2, DERL3, DGAT2, DGCR8, DHX16, DHX30, DLK2, DLST, DMPK, DNASE1L2, DOK1, DOP1B, DRAM1, DRICH1, DTNA, DTX1, DVL2, DYNLT4, E4F1, EAF1, ECT2L, EGFL7, EHBP1L1, EIF3A, ELL, ELOVL3, EMC4, EML6, ENG, ENGASE, ENHO, ENTPD6, ERAS, ERI3, ESRP2, ETNK2, EXOSC8, EXOSC9, F2RL3, FAM163A, FAM171A2, FAM180B, FAM234A, FAM3D, FAM86B2, FAXDC2, FBXL15, FBXL16, FBXO10, FBXO31, FBXW4, FCMR, FLII, FLRT1, FOXO4, FZR1, G6PC3, GADD45GIP1, GALE, GAS2L1, GATB, GBA1, GDE1, GGH, GIGYF1, GJC1, GLI1, GLIS2, GLT8D1, GNL2, GNMT, GPATCH4, GPHRB, GPR107, GPR62, GPS1, GRIN1, GRIP2, GRPEL1, GRPR, GSE1, GTF3C3, H3C14, HACL2, HADHA, HAPLN4, HAS3, HDAC1, HDAC7, HDHD2, HELB, HGH1, HLCS, HMBS, HMOX2, HOXA2, HOXB7, IARS1, IFRD2, IGLL1, IGSF22, IGSF8, IL11RA, IL20RA, IMPA2, INPP5A, INPP5B, ITPKA, JAG1, JAK1, JARID2, KAT8, KATNA1, KATNB1, KCNAB2, KCNAB3, KCNK10, KCTD14, KDELR3, KIAA1191, KIF19, KLF11, KLHL34, KLK1, KMT2B, KREMEN2, KRI1, KSR1, LAMP1, LAMTOR4, LARGE2, LCE5A, LENG1, LETMD1, LIX1, LMCD1, LMOD3, LOXL2, LPIN3, LUZP1, LY6G6D, LYSMD4, MAFA, MAPK8IP1, MATCAP1, MCAM, MCMDC2, MFAP5, MGAT5B, MICALL1, MIER2, MIF, MINK1, MKRN2OS, MKS1, MOG, MOGS, MON1B, MOV10, MPEG1, MPIG6B, MPP1, MROH1, MROH2A, MRPL35, MRTFA, MT2A, MTF1, MTIF3, MTNAP1, MTSS2, MYBPH, MYO7B, NAA20, NAGA, NCCRP1, NCOA3, NCOA6, NCR3, NDST2, NDUFB7, NDUFC2-KCTD14, NELFCD, NFIX, NHERF4, NHSL3, NINJ2, NINL, NKAP, NLRC3, NME3, NOC2L, NOP53, NPIPA1, NPIPA2, NPIPA3, NPIPA7, NPIPA8, NPIPB15, NPNT, NPPA, NRAP, NSMAF, NSMCE4A, NSUN7, NT5DC2, NTPCR, NUCLEOLIN, NUP210L, NVL, OPA3, OPLAH, OPN1MW2, OPN1SW, OPRD1, OR10AD1, OR56B4, OR7A5, OTOF, OVCA2, OVOL3, P2RX2, P2RY11, PAK6, PAPLN, PAXX, PCARE, PCIF1, PCTP, PCYOX1, PDIA2, PERM1, PGAP3, PGK1, PGLYRP1, PHAF1, PHF1, PHLDB1, PHOX2A, PHRF1, PIAS3, PIEZO2, PIGU, PIK3R4, PINK1, PISD, PITPNM1, PITPNM2, PITPNM3, PKN1, PKP3, PLA2G2C, PLA2G3, PLA2G4B, PLCB2, PLCD1, PLCE1, PLIN3, PLK1, PLPP2, PLTP, PLXNA3, PMF1-BGLAP, PMM1, PNMA6A, POGK, POLR2C, POLR2E, POLRMT, POM121C, POR, PPAN-P2RY11, PPARA, PPP1CA, PPP4R4, PPT1, PRICKLE3, PROK1, PRR12, PRRT3, PRSS12, PRSS51, PRSS8, PSD, PSKH1, PSMB4, PSMB7, PSMC3IP, PSMC5, PSME1, PTBP1, PTER, PTPN1, PTPRM, PUSL1, PYCR3, RAB14, RAB3GAP2, RABEP2, RACGAP1, RAF1, RARB, RASGRP1, RASGRP4, RASL10B, RBL2, RBM8A, RBMS2, RCC2, RCOR2, REC114, REC8, REV1, RFC5, RIGI, RIMBP3, RIMBP3B, RIPOR3, RNF146, RNF39, ROCK2, ROM1, RPL7L1, RPS3, RPS6KB2, RRP1, RSPH10B, RTCB, RUNDC3A, RUSC2, SAC3D1, SAPCD1, SAPCD2, SBF1, SBNO2, SCFD1, SCGB2A1, SCNM1, SCYL1, SDR42E1, SEC13, SELENOH, SELENOM, SHC3, SHISA5, SIGLEC12, SIGLEC7, SIRT4, SIVA1, SIX5, SKOR1, SLA2, SLC22A3, SLC25A45, SLC30A2, SLC35B2, SLC35G3, SLC39A10, SLC4A2, SLC7A10, SLC7A4, SMARCD3, SMPD1, SNAPIN, SNPH, SNRNP35, SOFU1, SOWAHA, SPATA20, SPATA2L, SPDYC, SPIDR, SPOCD1, SPRN, SRPK1, SRPK3, SRRT, SSBP3, SSBP4, STAP1, STAR, STX1B, STXBP1, STYX, SULT1A4, SUMF2, SYCE3, SYTL3, SYTL4, TAOK2, TARDBP, TAS1R3, TBC1D26, TBC1D9B, TBCE, TBX1, TBX4, TBX6, TEX2, TEX28, TFB1M, TGFBR3L, TGIF2-RAB5IF, THRSP, TIGD6, TIMM22, TIPE2, TLX2, TMEM135, TMEM160, TMEM171, TMEM184A, TMEM200B, TMEM238L, TMEM240, TMEM52, TMEM63A, TMEM92, TMPRSS9, TNFRSF17, TNFRSF1A, TNIP1, TNK1, TNS2, TOMM6, TP53I13, TPI1, TPM2, TPSG1, TRIM54, TRIM55, TRMT61B, TRNAU1AP, TRPC4AP, TRPV6, TSR2, TSSC4, TTC16, TTC39C, TTC9B, TUBA3C, TUBG2, TYMP, UBA7, UBE2E1, UBE2G1, UBXN6, UCK1, UGP2, UNC5A, UPF1, URM1, USP18, USP30, USP49, VASH2, VSIG2, VWA7, WDR6, XTBD1, YBX2, YIF1B, ZBTB33, ZBTB46, ZDHHC8, ZFAND2B, ZFTA, ZG16B, ZNF296, ZNF324, ZNF385C, ZNF512B, ZNF540, ZNF709, ZNRF1
Column: peerj-07-7107-s005.xlsx-CG1-gene_name2
Caption: 2007. Detailed information about all bidirectional and control gene pairs are listed in the **File S1**  List of bidirectional and control gene pairs  Click here for additional data file

Paper: PMC6585903 (part 3 of 3)
